Gene lists read by software from the paper's tables and supplementary files (Rummagene). Names were converted to human gene symbols, whatever the organism studied; row order is not kept.

Genes (2203): ANXA2, MAP1LC3A, C1orf53, RAD52, UBE2D1, PARM1, MTA2, TBC1D12, RHBDD2, PELI3, USP1, PDE4DIP, AASDHPPT, ZNHIT6, PEX5L, CDC37, EIF4EBP2, LCA5, IL33, ARFGAP2, SRSF5, GRN, NAA20, OMG, CACNB4, SCAND1, TLE5, SPCS3, PARP2, TTLL7, WDR41, MAPK12, GPRIN3, ATP6V1D, RTN4, ELAVL2, C11orf68, MOB4, DOCK4, HLA-DRB1, FNDC3A, SHPRH, TIA1, BCAM, TEX30, BEX1, RAPGEF5, CA8, ILRUN, POLD1, HTRA1, ZFP28, UBE2B, EMP1, RBM18, YWHAH, GMNN, CHST1, DMTN, USP16, ADHFE1, DOCK7, MDM4, GGT5, ABCG1, PEX12, ERMARD, ATP13A2, SHISA4, NCKAP1, CRBN, SRSF11, PSAT1, FNBP1, CLEC11A, KLHL1, PSD3, CEP44, BCL2, TFCP2, ATP8A1, CTSH, GNA13, PGAP2, SERPINB9, APOD, GPNMB, PHYHIP, THUMPD2, XTBD1, TMF1, TANC1, DNAJA4, RCHY1, SPRED1, CACNA2D2, MACIR, IFITM10, RPS6KA5, FCER1G, ANK2, LMX1A, TMEM135, SMPX, PLEKHB1, RTN3, HIKESHI, ANXA6, C19orf25, EYA4, KLF4, RUFY3, CEP350, CREBZF, PRPF40A, BMPR1B, ERP29, CNIH2, CBX3, PDE1C, IGIP, CCDC124, NUCKS1, SDC1, LRCH2, KAT2B, ACSL1, PPP1R8, TRIR, ABCA1, ANXA3, BBIP1, CNTRL, CELF2, NOAZFP, GALNT15, DHCR7, PINK1, ICE2, KLF15, LATS1, SH3BGRL3, UBASH3B, GABRB2, EDNRB, KBTBD2, SYPL1, LHFPL2, LIN7B, PPP1R37, TMEM220, EIF5B, BTBD7, HERC4, G0S2, HNRNPDL, MCCC1, UQCC3, NSD3, PNPT1, CLTB, TSR3, METTL21A, EPN1, ERI1, ATG4B, SRSF12, LIN7C, QKI, PPP2R5A, MRPL28, HIPK3, SRA1, KMT2E, AQP4, CLOCK, JMJD1C, USP21, NIPSNAP1, TIMP3, GORASP2, DDC, ZNF444, RGCC, NMT1, PPP1R2, TIMM44, PACS1, HPCAL1, FBXO33, PIP4P1, PLCB4, TM2D1, TADA1, MAP1B, MOSPD2, SP100, MPDU1, PLCH1, MT1E, PTGR1, AGFG1, CYP4V2, NRDE2, SERPINE2, SCAI, SYNCRIP, CEND1, ACTN4, TUBA1A, ZNF302, GABPB2, SLC4A4, EIF2A, PRKCI, KTN1, ACTR6, PTPA, DNAJB2, TANC2, MT-ND4L, SUSD6, KCTD4, CHRNA2, NCOA6, KARS1, TPRG1L, ARMCX1, PCNX4, AMER1, INTS6L, SORT1, B4GALT2, OPALIN, DENND6A, CD46, TGOLN2, WDR27, SIGLEC10, PIH1D1, ARMC2, PRMT7, MGAT1, KIAA1586, DHRS11, EIF3J, HMGN1, ARNT2, IGF1R, NDUFS3, TYROBP, PTPN9, LRRC40, RAB5B, ASTN2, EXOC5, KLHL5, GRIA1, PPP2R1A, LYRM9, CREBRF, MMP28, ARK2N, GLTP, PLAT, RIMS4, FAM3C, RHOBTB3, PNMA6A, TRIM22, MISP, FKBP5, EPM2A, EDEM3, TRIM9, RBM26, PUM2, HSD17B12, CSGALNACT1, MAPK8IP2, SNX18, SREK1IP1, STAT2, PPARA, AFMID, NDUFA8, ECE2, ZNG1B, CPE, CKMT1A, GPHN, MTMR6, HOOK3, UBAP2L, OPTN, SLC11A2, HNRNPF, GLCCI1, DDX5, XAF1, NPIPA1, TBC1D9, SAMD12, PTMS, C6orf62, DNAL1, KPNA5, SFT2D1, ZNF503, UBE4A, VPS35, BCAP31, PRPF6, MNT, SDS, CTNNB1, SPTBN2, TTC3, TRIM28, NTMT1, SECISBP2L, DOK6, PMM1, RAB12, EVI2A, METTL13, PRKD3, ABCB1, RPS27A, XRCC5, FOS, SPCS2, POLDIP3, ARRB2, PLPP5, NLGN1, TP53I11, SRXN1, DUSP6, OGT, LARS2, DNAJC6, NPL, DYNLL2, CNKSR2, PRKACA, CD40, KCTD3, VPS51, PHF23, ABCA10, ACADM, PMEPA1, H2AZ2, DDX3X, MAP3K5, TPP2, GRIA2, TBCD, WDR11, SERP1, EIF4G2, SLC2A8, PDS5B, BCAS1, CNOT2, NLGN2, MAP3K10, TRIM23, NKTR, EMSY, PGM3, TP53BP2, NTRK2, GOLGA2, CBX6, PACC1, KBTBD8, SLC37A3, LY6E, CTNNA1, SPDYE3, CHMP2A, NBPF10, MYO10, DCUN1D1, TRPC6, CERS1, KLF3, LIX1, SRI, KCNK1, NTN4, ZC2HC1A, N4BP2L1, DTNA, RPLP0, AMER2, ATP13A1, SPART, TCF20, SETX, SRPX2, U2SURP, RBMS3, BICD2, BBS7, DRAP1, RIMBP2, RAP1A, LENG1, COL12A1, ERG28, FZD3, NUFIP2, HSPA4L, ATRN, JPT1, VSTM2L, GPN1, NAA35, UBA2, S100A16, CNOT6, CERS4, DYNC2LI1, SLC38A1, SYNJ2BP, RPL31, CCDC88A, FIBIN, PDE8B, SUCLG1, ARL2BP, TRPS1, TMEM50A, UFL1, EFHD1, OCIAD1, ATP6AP1, HLA-DRB5, SRPK1, HIP1, STK39, PLEKHH1, SEC14L1, ELK4, FAM135A, SLAIN1, PPP2R3C, VWF, MFSD8, TBL1XR1, NOP16, RANBP9, ASB1, EPAS1, MAP1LC3B2, TOR1AIP1, BTN3A2, SNU13, UBA52, USP20, CTSO, NFS1, IFI16, SNRPG, GRIK2, NDRG3, DONSON, FADS3, PMP2, RHOT1, AFF4, C6orf89, GLDN, SLC30A1, HNRNPA2B1, ARHGAP11B, GBP4, GMFB, FGF13, YTHDC2, IQSEC2, YTHDF3, ARRDC3, POLR3H, HNRNPH2, RETREG2, HNRNPH1, RABAC1, CPEB3, DMXL1, PKNOX1, STX1A, PCDH8, RAB35, ZNF281, EBF1, DCAKD, CAPRIN1, RNF208, CNTN2, DRC11, TFRC, REX1BD, FOLH1, INTU, LRCH3, LRRC7, ANO8, TJP2, IL33R, RAB3A, HIGD1A, LGI3, CNN3, CTBS, WLS, OSBPL1A, NEFH, LIPT1, SENP6, USP35, FAM168A, BMP7, PCMT1, DZIP1, TMEM205, HNRNPA3, TGIF1, NFASC, AFF3, HCFC1R1, ZNF529, TUBB4B, TMEM68, ANAPC4, BNC2, VCPIP1, TGFBR2, KDELR1, INSIG1, DHRS3, POLR2L, KMT2C, TMTC4, GABRG1, ZMIZ1, LMO2, NMB, VPS26A, ZNF703, RPRD2, MANBAL, UPF2, EIF6, DNAJC3, MYH9, AUTS2, PHF6, SAR1B, BCAS2, GSTA4, KDM1B, IQGAP1, MIIP, NAA10, ABCA9, MAPRE3, TOP2B, CCDC25, ARHGEF10, ASXL3, STK3, NPAT, CD164, SEMA6A, MT-CYB, SLC9A9, UBN2, TKT, TOMM5, FMR1, CCDC47, MTM1, RBFOX1, BABAM1, KLHL28, USP5, LMAN1, RNASE1, GOLPH3, PRKAR2B, SENP7, SLC33A1, ERGIC3, MAP7, VAMP3, NEUROD2, MAPK8IP1, HS3ST2, RPS6KB1, EMB, MAPK14, POLK, DHX37, DUS4L, CCNG1, CALD1, SLC44A1, NRIP2, JOSD2, NUTF2, PSAP, MZT2B, NIN, BICRAL, DUSP26, SULF2, KCND2, SHOC2, STOM, SH3BP4, RASSF2, MTCL1, COLGALT2, SLC44A2, CNNM1, PABPC1, MON1B, RPRD1A, TAOK1, EFCAB14, EMC2, COMMD2, RESF1, PLIN3, KCNJ3, SNX16, ARL13B, EMC3, KRT10, DOHH, IGSF8, MSANTD2, ADGRB1, MTSS1, FNBP1L, MPI, RECK, NUS1, G6PC3, PRKCA, PIN1, CCDC66, MYO6, DDRGK1, PLCE1, VPS41, ANKRD10, CHIT1, PPTC7, DNAAF9, DYRK1A, CASP8AP2, PPIL4, TRIM33, OAT, NASP, PFN1, TMEM91, PMS1, RNF2, DYNC1LI1, SEZ6L2, PKM, GAMT, CAMK2D, MAD2L1, HSP90AB1, NCBP2AS2, ADRM1, CENATAC, COL4A5, MIMS2, ARFIP2, ZNF708, CS, MOCS2, NAV3, MAGT1, SMG1, CMTM6, H1-2, PIM2, GLUL, AURKAIP1, TPRN, FAM184A, NOG, RIC3, ZNF700, FAR1, DLG1, TIMP4, CALN1, TP53INP1, CPEB2, DERA, RUNDC3A, ZNF706, ADRB1, AHSA1, NTSR1, SNCB, DPP10, ADGRL2, AGL, MSX1, SRCIN1, AKAP6, FAT3, SNRPA1, RNF4, XRN2, BCL2L1, FXR1, TAF2, SPON1, TCF7L2, RDH10, BAALC, ASPSCR1, PITHD1, NDUFA10, TMEM123, HNRNPLL, N4BP2L2, CD9, SH3GLB1, ZFP36, TCF4, CKB, MED16, OGDHL, TNPO1, H3-3B, ZDHHC21, PSIP1, MBOAT7, PTK2, ZMAT3, NFIB, NDUFS6, TMEM59L, EN2, RICTOR, PPFIA3, PFKM, CPEB4, VPS54, ABCE1, CFAP97, OGA, NF1, ERMN, C1orf21, ITGA3, USP53, UXS1, THAP7, ACAD9, CSAD, ELMO1, EPS15, FUBP3, FGD4, SLC30A10, ADGRF5, ERI2, TRIP11, RNF152, OTUB1, TAMM41, RPS19, ADAM10, SAT1, RPH3A, PRDX2, HS3ST1, SPPL3, NUMB, ARF5, MMP16, CA5B, ATG2B, AIFM3, TMEM170A, RAB3B, PRKRA, SORBS1, CACNG8, POLR3G, GNAI1, MT1A, AHCTF1, ATP9A, PEPD, ZNF83, TMEM100, GATD3, MT-ATP8, LDB3, FBXL3, CALM2, TMPO, AZIN1, KIF3A, GSK3B, MECP2, IFITM2, EDIL3, PTAR1, GOLGA7, OSBPL9, CCDC186, ZNF326, DYRK1B, PIKFYVE, PRMT9, CNTN4, WDR17, RAN, PHGDH, RHOQ, SLC23A2, CBX4, NBPF12, TFG, MEIS1, PUS1, MYL6, RAB30, EIF2AK1, HDAC9, SNX2, HSPB1, TOP6BL, GABRG2, ZCCHC17, YAP1, ZNF626, PCGF5, DOCK10, CHCHD6, NOX1, FAT4, SPTAN1, CACNA2D1, PTPDC1, PCNA, ARFGEF2, DYRK2, SMS, DAPK3, BCKDHB, PDCD10, RPS19BP1, PDLIM5, PKD2, CASP1, ZFAND1, CLDND1, ACTR10, GPIHBP1, KCNA2, RHOU, SEC31A, TASOR, TAGLN2, DICER1, RASL10B, TMEM125, BORCS6, ITPRID2, KIAA0319, TTLL12, SPP1, AKIRIN1, MBTPS1, CCT8, ARL4C, GRAMD2B, AHCYL2, HSPA13, SS18L1, RETREG3, APOC1, GPD2, ZNF711, NUCB1, FNDC3B, KANSL1L, GLYR1, SNAP91, SERPINF1, CTU1, FAXDC2, CLIC4, RNF187, FBXO3, ASB5, PHIP, PDCD6, SF3B1, ALG13, ASCC3, TRABD2A, PTGES2, SLC18A2, FAM171A1, PURG, GGTA1, MAP1A, BTBD8, EPS8L2, IBTK, CCDC14, SCD, SUPT6H, ZNF280D, TBC1D23, ETV1, CNDP1, ATP6V1B2, COPS8, CYBRD1, GNAQ, NUPR1, GOLIM4, TMEM128, FMN1, C1QTNF3, RNMT, PTRH2, CD53, OSBP, SUPT4H1, SNX4, HMGN3, FYN, FAM171B, RSPO4, CXXC4, ADAMTS1, COPRS, WTAP, IFT70A, CLPX, TSC22D1, RFC1, NDUFS8, OAZ1, ARHGAP21, IDH2, MFAP3L, MIX23, SLC39A12, LMBRD1, DESI1, ARFIP1, ZNF35, TMT1A, LRIG1, ID4, UBE3C, LIPA, NEK4, TWF1, TRUB2, PSRC1, RPL19, JADE2, GPR37, CCDC78, SACM1L, EDRF1, STK4, TUBB4A, FOXRED2, PLCB1, SPRYD7, CAT, CREB3L1, HIGD1B, GCA, NECAP2, BEND4, RPL28, ZNF510, CMIP, POU3F3, ITGA6, MED13L, STK32A, PDHX, PIK3C2A, KCNJ2, C5orf24, FTL, MSN, SMPD1, DPY19L2, MT1H, GCLC, NNT, KDM5B, JUND, RPS9, ZNF25, RBAK, AGT, STAG2, ATP6V0E2, RNF103, NPC1, MOB3B, BBOX1, CEBPD, DBI, ABI3, ZRANB2, DSTN, WIPF3, EFNA1, EIF3K, ZNF404, PYGL, STK32C, C11orf58, PHF10, CFH, CAPNS1, PAPOLA, AMMECR1, PAPSS2, UGT8, TRPC1, TCF25, ARHGEF17, SOX6, CLK1, CNP, NTSR2, ZMYND19, PPP2CB, LSM4, GPX3, UBALD1, FOXQ1, COA7, KATNAL1, KLHDC2, ATP1B2, FKBP15, PTEN, SYT13, ORAI2, SIK3, NFYB, AJAP1, PCNX1, MAGI2, METTL9, TMEM165, SNX30, SSBP3, MRPL23, TCERG1, GASK1B, ELOVL7, NDUFB5, PPM1K, GOLGA8A, FAN1, LIN54, MAL, PRXL2A, FOXP1, PTOV1, SLC1A2, ORMDL1, ARHGAP23, WNK3, PAQR3, CLDN1, SLITRK4, MFSD12, MTREX, NSG1, SOX2, TCTN1, RPL22, S100A8, KCNC4, NDUFS2, SCARA3, ATP13A4, CNTNAP5, SH3GL3, ABLIM2, NDUFS5, GRIA3, FSD1L, STXBP4, LAP3, PTRHD1, MRPS2, DARS1, PTBP2, DDX23, EIF4G3, PGAM4, MON2, NCEH1, NEFM, DPY19L1, PREX2, PDE4B, ZMAT2, WDR26, EPRS1, SASH1, NQO1, SMC3, FKBP2, TPT1, STMN2, CLDN11, RPS13, PRKCD, REEP5, PADI2, EP300, PRKAG1, PIK3C3, TPI1, CPT1C, TMEM41B, CYP4X1, UBL3, GOSR1, B4GALT5, KIDINS220, CA2, WSB1, RPS6, PLSCR1, CAMSAP2, GNG5, ZNF622, APOL2, IPO8, PCDH17, ATF5, ENPP4, LTBP3, DDX17, ATXN2, RND2, BEX5, ZFAND6, YIPF4, TAF10, UNC13B, LUZP2, MPC2, CDC14B, SPARCL1, PFKFB3, SNX5, CHGB, IGFBP7, HCST, PRPF38A, HSPA2, ID1, PUM1, TRPM3, OTUD4, ALDH9A1, S1PR1, RHOA, IRF3, SPINT2, TIMP2, LPGAT1, SAMD8, ANXA7, FABP3, PPP4R2, RAB11B, ZNF736, ZNF493, RFX3, SCRG1, LY6H, AMY2B, BNIP2, ELF2, SRSF7, MEA1, PRDX6, ATP1A2, TELO2, ALKBH7, CAPN7, SEC11A, C1orf54, CETN3, TMEM144, ATL3, SGMS1, CCNC, ENY2, COQ4, SLC1A3, TF, MLLT11, GNG3, DMAC2, RAB33A, CNTNAP1, SGCB, GATM, LYPLA2, SLC27A4, MED24, ATP1A1, OTX2, STK38L, CPVL, TSHZ1, CRY1, THYN1, TGM2, CLASRP, ERC2, PTPRZ1, AMFR, LRP1B, PALLD, ZSWIM7, SERPINH1, PPFIA2, AKAP12, SNCG, SNX22, CLIC2, ADD3, FBXO2, EIF3I, IFI27L1, PLP1, ITGB1, GPX4, FGF1, SCN7A, COX7A1, CALR, AP2S1, MAPK8, SHC4, ENO1, MTURN, GPAT4, MGST1, B3GAT3, MOBP, HECTD2, EPB41L2, TM4SF1, TRAPPC14, MEGF9, CFAP410, CDS1, PNISR, ATP5ME, NEDD8, LSM14A, ZNF75D, SLC29A4, CCDC136, CYP24A1, PSMA7, ABCB8, NR2C1, ATP6V0D1, TMED10, ENO2, NR4A2, NDUFB10, IPO7, MAP3K20, ZBTB41, DIS3, DNM1, SF3A2, APPBP2, FCHO2, DERL2, CALM3, GNPTAB, MYCBPAP, GJA1, CYGB, GSAP, SNAP23, ANO6, CLIP2, TSPYL4, ATM, PJA2, SOBP, SFPQ, NAPA, UQCC5, OGFR, MRPS16, HYCC1, NXT2, PTP4A1, RNF149, MT-ND3, PTN, PRDX5, ERBIN, RGS17, LITAF, INTS10, DYNC1H1, INAFM1, ACAA2, SLITRK3, AMIGO1, PTPN2, ZUP1, DIMT1, RFTN2, MEF2C, ZDHHC17, RBMX, NREP, F12, PAQR8, KCTD12, NPAS3, PCSK1N, ZNF436, COA3, GJB1, ZCCHC24, FAM32A, FIS1, TPM1, ARL15, LIN7A, LPCAT1, SMCHD1, CRIPT, RBP1, UNC13C, CHMP4B, TXNIP, RNF141, CKMT1B, CPD, TMED5, BLVRB, PHACTR4, EEA1, SUMO2, PITPNC1, MRPS33, STMN4, ACKR3, RAB3GAP2, CLTA, CX3CR1, ETNK1, MT-ND4, FSTL1, MYLK, PTPN12, COPB1, NPHP3, PCLO, BCLAF1, NEDD4L, SLC38A7, SUGT1, TSR1, PON2, PPM1B, FAM199X, RBM3, HNRNPA0, NEIL2, LRRC73, PPME1, MLH1, MED13, TAB2, THY1, RBP4, SLC25A36, PSMD8, GPM6B, DHCR24, SLC33A2, NPC2, MOAP1, SESN3, CLDN10, NECAB1, APP, EIF5A, LRP4, GNG12, ERP44, MRPL13, ARHGAP12, OGFRL1, DLGAP4, PPIP5K2, PPP2R5B, QSER1, CACNB1, CEP192, ZNF358, HOPX, ST13, HAS1, SLC14A1, EIF1, ACOT8, CEP95, TNR, RYR3, HMGB2, ZSWIM6, SYNM, DYNC1I2, HIF1A, AP2A2, CALCOCO2, OSBPL11, C12orf57, ZNF112, SLC2A5, ANP32B, WAPL, RLIG1, LIMCH1, LARP4B, HNRNPK, VRK1, FAIM2, SOX9, C3, AVL9, PGAP4, UBE2O, EYA1, ZNF805, RNF19B, OS9, SGIP1, ANXA5, DECR1, NUDT21, MBLAC2, XPO1, LSM3, CSTF3, GUCY1B1, PDE10A, YWHAZ, SOD2, TUBA1B, KPNB1, RBM39, TAF4, NRBP1, HID1, MBNL2, MT-ATP6, HADHB, SP4, SPATA33, PSMC5, GNG11, MTSS2, ATP13A3, FBXO8, SPRY2, OSBPL8, NACC2, TPCN2, WNK1, RIN2, CAV2, ITGB3BP, HMGA1, PXK, MT-ND5, TMEM160, OTUD3, RARB, PODXL, A2M, MRPL2, RPS2, CERK, GRK2, CNTNAP4, C1orf198, GPR34, UBA3, MIS18BP1, RNF13, CPLX2, EXOC3, USP24, PYCR2, KANK1, PCP4, PPP1CB, FCF1, ASPHD1, CHD1, WASHC4, LDLRAD4, AHCYL1, TAAR5, BRAT1, GPR26, PSMD13, DYNLRB1, SEC11C, KLF9, SRSF6, GET3, ABCA8, FLT1, TOB1, LRRN3, CYRIB, GK, MCC, ITGB8, ARID4B, FN1, NALF1, EMP2, KCTD5, ENOPH1, CEBPZOS, PLEKHJ1, CNTNAP2, FBXW11, CDK19, KLHDC3, DMD, LSM11, KDM4C, SCFD1, INAFM2, CD74, RANBP6, ZMYND12, PGAP1, PSMB2, DDX6, SNX24, ATP6V0B, TMEM38A, TNS2, TSG101, DCBLD1, CTNND2, GADD45B, PTPRN, PDE7B, APC2, TOLLIP, GABARAPL1, DIPK1A, AAGAB, RPS25, LRRC58, PIP5K1C, DUSP22, MXI1, SLC25A43, PAPSS1, RAD51B, EIF3E, TMEM168, MCCC2, SEMA6D, S100B, BCAS4, CFL1, RIMOC1, TUBB6, IFNGR1, FGFR2, PHLPP2, YES1, IQCE, SPOCK1, SHF, ARL6IP6, CSGALNACT2, NR2F2, PAPLN, GNAZ, IRAG2, FNBP4, ECI2, STOML1, PMP22, KLRG1, SPARC, EPB41L5, USP9X, COPS5, SLC16A1, PLSCR4, IQCB1, RANGAP1, GNAI2, BCL7C, PTTG1IP, MDM2, PDE1B, ARFGAP3, PTBP3, TMEM170B, PLAA, RGS5, ITM2B, NLGN3, ARHGEF7, EBF4, KLHL22, APPL1, GIMAP4, EIF1AX, PSMB6, DPY19L3, FMNL2, ICAM2, FCGR3A, FAM169A, YIF1B, NT5DC1, SKIC3, ABCG2, GAP43, LIX1L, CNTN3, PDK4, NPM2, SPAG9, PHF8, CPT1A, DMAC1, GNL2, ITGAV, MAP3K8, TUBA4A, ERGIC2, REEP2, NAV1, WRN, BLOC1S2, GALC, RIMKLB, MT-ND1, NAPB, PPM1L, NOSIP, HACD2, XYLT1, DOCK3, ARAP2, ZNF664, CARTPT, CTNNBL1, BRWD1, ARID3A, MT-CO2, RBL2, ZNF92, ACAT2, SNAPC2, BRD8, LHFPL6, VIM, SHTN1, MCM7, C12orf43, MID1IP1, NFE2L2, GATAD1, SELENOM, CAAP1, OXTR, HES1, IFT56, DMTF1, TERF2IP, QPRT, RCOR3, SEC61A2, PEX16, GTF2I, PRKAA1, WDR36, SYNGR3, AGO4, DIPK2A, ARID1A, UBLCP1, RAB10, CREB1, MOB1B, TWIST1, MICU3, LCMT1, SMIM13, TPPP3, C1QB, AP2M1, GRIPAP1, GORASP1, AK3, SFR1, BTBD3, MMD, NR3C1, KIF5A, DPF1, SLC7A11, MT1M, PELP1, RPL5, ZFYVE16, MAPK4, REEP3, ZDHHC22, CD99L2, EXOSC4, IFI27, MICOS13, GRM3, PDE4D, CHPF, FASTKD4, ABAT, TBKBP1, TNRC6B, ITPR1, PAF1, CHAMP1, DEPP1, LGALS1, RAB21, PRMT1, CYP46A1, CLIP4, CD47, S100A1, LSM10, SNX13, DCN, NRBP2, CTNNA2, DCAF5, RLIM, ZFYVE21, KLK6, TADA2B, KCNA1, SLC39A6, HCN4, CCNL1, USP12, CERT1, VPS13C, SPINDOC, RAB18, CNBP, ANKIB1, GLUD1, USP30, PEA15, LRRC69, DHX40, TFPT, ZNF211, SLC71A1, MIB1, GTF2A1, PSMC1, FERRY3, PPP4R1, SEC61G, LRP8, NELL2, ACBD5, FANCL, DLL1, MTMR12, PYGB, MTHFD2L, MTERF3, DIP2B, CARMIL1, ANKRA2, HLF, RAP2A, TRA2A, SPIN2B, BROX, BRIX1, KLHL32, CTTNBP2, CANX, CCNT2, ESD, CPNE3, ATOSB, SULT4A1, MRPS25, LRRC32, ETS2, FOXJ3, PITPNA, MRPS34, DCXR, CDKN1B, HNRNPU, AHI1, HERPUD2, PDZD8, FUBP1, NGDN, PTPN13, SEC61A1, ZNF169, TJP1, ARMCX5, DCTN4, CARD8, HHIP, ARPC5L, CD63, LDAH, CBLB, SCG2, ZNF536, SDSL, MPDZ, RASGRP3, PSMG3, TUFM, GNPDA2, AXL, MAP2K4, SGSM3, STYX, SAMD4A, ALDOA, AIDA, IMP4, LGALS3, DNM3, ZNF273, PCDH9, STRN, SLC15A2, S100A11, SHISAL1, MSI2, SUPT16H, YWHAE, ELL2, FUT9, RGS7, PUS7L, KDM2A, MYDGF, ZFAND5, ADIPOR2, PLEKHA3, ANLN, ARHGDIA, EMC4, ARF3, SIK2, SEC23IP, B2M, PLPPR4, TSGA10, SERBP1, SLC16A9, BIRC6, BAMBI, GIPC1, VPS4B, MAN2A1, ACHE, HEYL, MAP4K5, SYP, TRAPPC11, MAOA, RIDA, NCOA4, PLA2G12A, RALGAPA1, EFEMP1, ATG2A, EXOSC8, CNTN1, NAALAD2, AFDN, ANTXR1, STIP1, LRRTM2, RAD21, S100A6, HIPK1, HSD17B6, DOCK9, SF3B6, TIMM13, ATF4, SSBP2, AKAP1, MT1X, NCAM2, COPZ1, GIMAP7, UBR3, F3, KIAA1191, DNAJC19, ARGLU1, SLC30A7, SIN3A, ARMC10, ZNF844, ZNF518A, PRRG3, TMEM38B, COG2, RIMS1, SLC25A20, MEGF10, PTPRJ, RORA, TAOK2, LIFR, PCMTD2, PRCD, PTGR3, MMAA, ARL8A, ZNF662, COLEC12, CRIM1, MUL1, NPTXR, ING5, CA12, OTUD7A, ODC1, HSP90B1, C1orf216, RNF19A, DCTN2, IFT81, ZSWIM9, JCAD, GSPT1, ETNPPL, PARP9, CIAO2A, TBCA, OAZ2, ZNF133, SNX9, HEY2, HOOK2, TMED3, BEST1, CCNL2, SSU72, RNF167, SCG5, RPS27L, LRP6, FAM120B, CORO1B, KLHL13, MARK2, NFIA, CAPZA1, NKAPL, ITM2A, SRPRB, TMEM47, FBXO44, HSP90AA1, RAB27A, PET117, PRR18, SUCLG2, TRAPPC2L, TCF12, ADISSP, NICOL1, TYMS, ZEB2, VAMP2, CLEC2L, MRTO4, NHLRC2, UCHL1, ZHX1, MAP3K2, LHPP, ZNF532, ENC1, NRCAM, PDE6B, PSMD1, SCAF1, GSTO1, TMEM106B, FKBP4, SPATA13, CADM2, CASD1, ARID1B, ERI3, IRS2, RAB31, LGR4, VAMP5, PDLIM2, MCOLN1, BBLN, MZT2A, SCN9A, UBXN6, NPIPA5, MED14, TRAK1, BEX3, ST18, AAMP, WASF3, MYO1E, CD2BP2, MRPL55, B3GALNT1, PLPP4, BTAF1, TRMT9B, RPS29, DST, ANKRD12, CPSF7, LIMS1, RFX4, GSTT1, IPMK, MYLIP, POLR2E, HEPH, BHLHE41, ECHS1, SRGN, SKIL, MVK, MAN1A2, ATG4C, LRIG2, CHMP2B, FGF23, PCID2, PPIL1, ZFP36L1, SLC35A1, ABCD3, GPCPD1, EIF4ENIF1, ACSM5, SCYL1, ELOVL5, PNN, HAVCR2, LAMP2, NDUFV1, CFAP221, HK1, IQCK, XPC, RMDN1, SPOCK3, ARHGDIB, PLAGL1, PREPL, PNMA8A, MAP3K7, EIF5AL1, AGGF1, ZNF160, ABHD2, PTCD3, CCDC80, ACSL3, TMEM87A, RHEB, HMOX2, IVNS1ABP, MT2A, RAD50, CHID1, PCDH15, PRELID3B, NFKBIA, VEGFB, KIAA1671, PPM1A, EOGT, CPSF6, SPIN1, METTL18, SLITRK2, WIPF2, ARIH2, CYP2S1, IGFBP4, THEMIS2, ACTL6B, ADAM22, GPD1L, MYBPC1, CD58, ULK2, VMA21, AMOT, GPAM, UGCG, ARHGAP35, RGS10, YKT6, PEBP1, SPTBN4, EIF3G, COX4I1, MKRN2, MAK16, SATB1, VSIG4, TMEM181, ADAM9, PRPSAP2, RASSF8, GALNT7, MGAT5, ASAP1, PKN1, MAF, TMEM183A, IFITM3, PLPP3, SELENOK, NDUFS7, SLC35B3, LMBR1, SLC25A32, HSDL1, ACVR1B, GJB6, DCK
Column: Table_2.XLSX-padj_0_05_RPKMcontrol_1-refseq_Name
Caption: level and 1029 genes were expressed at a lower level compared to healthy controls (**Supplementary Table 2**)  Click here for additional data file

Paper: PMC8632647 (part 5 of 5)
